Paper: PMC10996563
Gene lists read by software from the paper's tables and supplementary files (Rummagene). Names were converted to human gene symbols, whatever the organism studied; row order is not kept.

Column: media-1.xlsx-allsamples-AE-LC
Genes (50): HEY1 GABRP IGFBP7 FREM2 ARL4C PALLD IGFBP5 TGFBI CTSV SPNS2 AMER2 ENPEP CD99 TRIM55 KRT7 VTCN1 BOC LHFPL6 AMOT SEMA3D WNT6 ISL1 ATP2B1 IGFBP3 DLX5 TPM1 MEIS1 PPARG STOM LCP1 ADAMTS18 TCIM ZFHX3 CLIC5 MYOF EPAS1 TFAP2A SLC8A1 LMO1 PRSS23 ANXA3 CAMK2N1 PRSS12 TMEM54 ACKR3 AHNAK UBE2J1 SMARCA2 TANC2 GPRC5A

Column: media-1.xlsx-allsamples-APS-LC
Genes (50): HEBP2 GLIPR1L1 TBXT WARS1 GABRB2 B3GNT7 CDA CNTNAP2 RAB38 PCSK9 ABRACL KCNG1 EOMES LRRN2 GAL COMMD7 POU5F1 MIXL1 WNT3 CHMP4C DNMT3B TRIM36 IDH1 DSEL SP5 FGF4 LDHB VAMP8 NPM3 IFITM1 GAP43 ADD2 SFRP2 MT-ND4L TOMM7 ALDH3A2 UCHL1 FGF8 GDF3 NODAL CASP3 TUBB2B DCLK1 NUDT15 GSTT2B ATP5PD ACADSB VANGL1 GRM4 PINK1

Column: media-1.xlsx-allsamples-AdvMe
Genes (50): HOXB8 HOXB3 PRDM6 GADD45G DOK4 UGT2B11 NCAM1 MYL4 ADGRA2 ISM1 VIM SLC39A2 HOXB4 HAND2 PSTPIP2 HAPLN1 HOXB2 ACTC1 RGS5 NRP1 HAND1 CCDC80 TRPV2 OAF ODAM HOXB5 ACVRL1 LUM GATA2 MYL7 NKX2-5 NID2 SLPI PITX1 HOXB9 GLIPR2 HOXB6 FOXF1 SNAI2 HOPX CALB2 SVEP1 PRTG LRRC32 FIBIN RGS13 HOXB7 CRB2 TMEM88 NTRK1

Column: media-1.xlsx-allsamples-DE
Genes (50): FAM184A SHISA3 GATM CST1 MNX1 SOX17 VWF HNF1B S100Z SLC5A9 FOXA2 CYP26A1 TMPRSS2 PRDM1 COL19A1 HNF4A PPFIBP2 SLITRK2 RASSF10 S1PR3 CXCR4 MOBP PTGR1 SLC30A4 TPPP3 BRDT FGF17 NRCAM APOC1 TRIM17 CDH8 ARSL ARHGAP24 PRSS2 FBLN2 CCKBR COL4A1 DUSP4 BHLHE22 GJA4 APOA2 FRZB SFRP1 EPSTI1 CLVS2 STMN2 MGST2 NFATC1 FAM124B TNNC1

Column: media-1.xlsx-allsamples-NasMe
Genes (50): LIPG FAM89A ARL4D RCSD1 COLEC12 HAS2 CDH11 COL13A1 SHISA6 BMP4 NRG2 IRX5 CA2 APOBEC3G FOXC1 CNKSR3 RSPO3 FBN2 COL5A1 PDGFRA ZEB2 FSHR APLNR CNTFR GATA6 ECRG4 DLL3 IRX3 GNPNAT1 LZTS1 MESP1 FZD2 GADD45A ITGA5 TBX6 ZIC3 PSKH2 SERPINE2 HVCN1 LHX1 MESP2 ROR2 KCNK17 BMP2 LIX1 FERMT2 SLC46A3 PLXNA2 FABP5 WNT5A

Column: media-1.xlsx-allsamples-PGC-LC
Genes (50): PPM1N ASRGL1 GSTA3 FAM20A SHISA3 PLBD1 PRKAR2B HPGD PDPN CAPN13 CACNA2D2 NTF3 PCSK1N FGF16 CRHBP VSTM2B GSTA2 CRYM WNT2 SSUH2 TMEM64 PDK4 PLPP1 IGF1 GMPR B3GNT2 STOM PRDM1 BICD1 GSTA4 NRK SOSTDC1 RASD1 RAB15 LEFTY2 MKRN1 NANOS3 CIMAP3 IFI16 INSYN2B TFAP2C LRRC38 SLC4A8 CD3D SOX17 LBH WASL NKX1-2 COL23A1 SAT1

Column: media-1.xlsx-allsamples-PPS-LC
Genes (50): ID3 LRP4 FAM169A SERPINE2 GAL ART5 WNT3A AP3B2 IFITM3 CD200 CSMD1 ADAMTS1 ID1 MEIS3 WNT5B NLGN4X MSGN1 NIPA1 GNB4 AMIGO2 SPATA16 RNF19A FLRT2 CYP1B1 FAM110B EPHX1 PPP2R2C DIPK2A HPDL TACR1 PDHB SYT4 QPCT DTWD2 SLIT2 CRLF1 SPATS2L TPD52 WNT8A ABCG2 ENTREP1 TUNAR TBXT ITGB8 CHST2 CA12 PCDH10 CCPG1 ID4 KCTD6

Column: media-1.xlsx-allsamples-pluripotent
Genes (50): PHC1 MAD2L2 NFE2L3 DPYSL3 CRABP1 IGFBP2 PTPRZ1 WSCD1 SEMA6A POLR3G ZNF483 GPR160 DPPA4 KIF1A PIM2 PLAAT3 VASH2 USP44 UCHL1 CD24 PCNX2 SEPHS1 PDZD4 PODXL DNMT3B SFRP2 JMJD1C VCAN PCDH1 JADE1 THY1 MAL2 CD9 JARID2 VAT1L FAM162A PDGFA SOX2 NANOG CLU VSNL1 TCF7L1 USP9X AASS GABRB3 UTF1 CNMD TERF1 PAWR ITGA6

Column: media-1.xlsx-allsamples-stressed
Genes (49): HRK INHBE TRIB3 TAC1 FOXI3 CEBPB ATF5 STC2 LAMP3 PABPC1L CLDN1 CALCA INPP5D BDNF SESN2 SMIM10L2A G0S2 ATAD3C BBC3 PNMA2 GRHL3 AKNA CLGN ASS1 MAL2 EEF2 CDKN1A GDF15 SQSTM1 NIBAN1 EPS8L2 IFRD1 PGPEP1 LONRF2 ALDH1A3 GPR87 DDIT3 RGS16 FAS UPP1 ANK1 CADPS2 SHC2 TM6SF1 ZMAT3 EEF1A2 SYNE3 TRIM22 MUC19

Column: media-1.xlsx-96h-AE-LC
Genes (49): COL3A1 ENPEP TRIM55 ANXA3 SPNS2 ITGA2 FHOD3 TGM2 MYOF ITGB6 CSRP1 LCP1 LMO1 CTHRC1 PRSS12 PTN PRRT4 SOX7 PDZK1 TYMP S100A6 ANXA1 C5orf46 PALLD IGFBP3 GABRP CDKN2B TANC2 S100A3 TINAGL1 TGFBI PPARG SLC8A1 TPM1 IGFBP7 RASGRF2 PRSS23 GUCY1A1 ADAMTS6 NPR3 MFAP5 TAGLN EPAS1 KCNMA1 IGFBP5 TCIM ARHGDIB WNT9B DLX5

Column: media-1.xlsx-96h-CS-LC
Genes (50): DOK4 HOXD10 HOXB9 ACTC1 ENTPD3 PRRX1 TNFAIP2 CALD1 ALCAM NID2 SNAI2 UGT2B11 ISM1 DMRTA2 ALDH1A2 CRHBP HOXA10 CALM2 RGS5 PLOD2 MLLT3 FSBP RSPO2 TBX4 BAMBI CDX4 PMP22 PITX2 SMAD9 PTPRD ADGRA2 HOXB8 HOXA13 HOXB6 ITGB8 UACA HAND2 PITX1 ATF3 SLC39A2 HGF ACE GADD45G HOXA9 HOXD11 COL1A1 RPRM RESF1 HOXA11 CYB5A

Column: media-1.xlsx-96h-DE
Genes (50): SLC30A4 MNX1 SLITRK2 FRZB DUSP4 S100Z NFATC1 CDH8 CST1 COL19A1 PRDM1 CXCR4 GJA4 FN1 ARSL HNF4A SYTL5 PPFIBP2 TMPRSS2 FGF17 COL4A1 SLC5A9 SOX17 SHISA3 EPSTI1 NRCAM ARHGAP24 IGFBP6 MGST2 ITLN2 APOA2 FOXA2 CCKBR APOE FAM124B GATM VWF TPPP3 TNNC1 COL4A6 PTGR1 NTN1 TRIM17 FAM184A SFRP1 HNF1B RASSF10 BHLHE22 FBLN2 CLTRN

Column: media-1.xlsx-96h-LPM-LC
Genes (50): HTRA1 VIM CALB2 SERHL2 TRPV2 AFAP1L2 HAPLN1 TMEM88 LRRC32 RGS5 HOXB8 PSTPIP2 HOXB5 PRTG FGF19 HOXB4 TNFAIP3 ADGRG6 FIBIN ANO1 HOXB3 EPHB2 ADGRA2 HOXB2 RGS13 HOXB6 P2RY6 MYL4 ODAM DOK4 ACTC1 TFPI NTRK1 CCDC80 LUM HOPX COBLL1 SVEP1 PRDM6 MAP1B GATA2 ACAT2 GLIPR2 ACVRL1 CRB2 NID2 SLPI NKX2-5 HAND1 GNG2

Column: media-1.xlsx-96h-NasMe
Genes (50): ADAMTS3 PTK2B CNTFR ENPP1 OVCH2 DLL3 IRX3 MESP1 WNT5A EOMES KCNK17 SERPINE2 SERPINB9 MESP2 CD1D TNFRSF9 ADAMTS9 RSPO3 TBX6 HVCN1 BMP4 SHISAL2B FABP5 EFHD2 HAND1 RIGI APLNR HEY2 CNKSR3 HDAC2 MFAP4 BMP2 FERMT2 LZTS1 HAS2 PLXNA2 FBN2 MIXL1 TBL1X PCDH19 ZNF521 CA2 RAB31 NTS SALL1 ITGA5 UROD GNAI1 COL5A2 GATA6

Column: media-1.xlsx-96h-PGC-LC
Genes (50): PDK4 PRDM1 NRK FAM20A SSUH2 GSTA2 INSYN2B C1orf115 PDPN LAMA4 GPX2 PLPP1 CPXM2 ASRGL1 NANOS3 KLF4 CRYM LRRC38 IGF1 PPM1N LBH GMPR ABCA4 WNT2 TFAP2C SGK1 GSTA1 STOM PCSK1N FGF16 LEFTY2 HPGD GSTA3 WASL SAT1 PLBD1 RASD1 SLC16A10 CAPN13 COL23A1 SOSTDC1 CACNA2D2 ATP6V1C2 RAB15 CD3D MKRN1 GABRA3 PRKAR2B SOX17 VSTM2B

Column: media-1.xlsx-96h-PM-LC
Genes (50): DAAM1 ZIC3 APCDD1L BMP2 CRABP2 SHISA6 LGR5 LHX1 PALM PLXNA2 HAS2 NPY IRX3 DLL3 OLFM1 TTN FOXC1 GYPE MESP2 DACT1 NRG1 FZD7 IRX5 APLNR ARL4D ADAM12 CADM1 CCDC141 NRG2 PKM FAM89A MESP1 CDH11 COL13A1 GYPB MOK CLGN WDR86 DLK1 SLC46A3 ASS1 PSKH2 SAMD3 PDGFRA FSHR FZD2 WNT4 LGALS12 LRRTM1 KRT19

Column: media-1.xlsx-96h-PS-LC
Genes (50): CHST9 TACR1 DTWD2 ADAMTS1 CD200 PRKD3 HPDL COLGALT2 ABCG2 OLFML3 GPRIN3 CCPG1 PGM1 CSMD1 TBC1D2 WFDC2 DIPK2A TMEM59L WNT8A NLGN4X TPD52 SLIT2 GAL LRP4 OR52A1 FAM169A EPHX1 CRLF1 CYP2S1 SPATA16 FAM110B ENTREP1 WNT5B KCTD6 PDHB ID4 GNB4 TBXT TUNAR NIPA1 ONECUT1 PCDH10 PPP2R2C C5AR1 MEIS3 SYT4 QPCT RNF19A SERPINI1 CHST2

Column: media-1.xlsx-96h-pluripotent
Genes (50): THY1 MAD2L2 KIF1A CD9 AASS ADM CRABP1 VAT1L KCNG3 TM7SF3 UTF1 VSNL1 SLC22A23 TERF1 ZSCAN10 CD24 IGFBP2 PHC1 GABRB3 B3GNT7 GPR160 SEMA6A PAWR UCHL1 CDH1 JARID2 NFE2L3 PTPRZ1 CLU PDGFA DPPA4 MTA3 PCNX2 CNMD POU5F1 ADD2 SFRP2 MAL2 PCDH1 L1TD1 SOX2 NANOG DCLK1 PMAIP1 USP44 PODXL NMRK2 PLAAT3 SEPHS1 WSCD1

Column: NIHPP2024.03.21.585753V1-supplement-1.pdf-1-Antigen
Genes (10): FOXF1 PODXL HAND1 TBX6 NANOG EPCAM SOX2 EOMES MIXL1 ISL1
